Paper: PMC12284067
Source: Rummagene, which extracts columns of genes from supplementary tables. Genes are given as human symbols even where the study used another organism, and not in the table's order.

Column: 41598_2025_10835_MOESM1_ESM.docx-1-Parameter_1
Genes (5): C6, C3, C7, C5, C4A
